Paper: PMC13582980
Gene lists read by software from the paper's tables and supplementary files (Rummagene). Names were converted to human gene symbols, whatever the organism studied; row order is not kept.

Column: 41467_2026_77686_MOESM5_ESM.xlsx-SUMO2_3_pulldown-Symbol
Genes (220): MAP1B WDR1 CPNE3 HMGN1 HNRNPA2B1 EIF2S2 LDHA ARL6IP4 RPS28 RPS18 SON PAICS ECHS1 SUMO3 CSTA RPL24 TGM3 RP9 H1-1 RBMX LGALS3BP PIGR MAST2 COTL1 PPARD RPL6 KRT77 LMNA RPS16 IDH1 STMN1 YWHAZ ECM1 KRT78 RBM39 PRSS3 VIM CFL1 MYL6 PSMA7 SREK1 POLR1F H1-4 TLN1 KRT14 HSPA5 AK1 RRBP1 CALR ARGLU1 PRDX2 RPL27A RPS3 TPI1 RPS8 HSPD1 DDX21 RPL13 CALD1 HNRNPU RPS23 RPL23A SBSN PARK7 ATP5F1A RPL35A HMGA1 FLG2 COL1A2 ANXA2 RPL31 ABCB6 RPL8 RPL26 DCD TTLL12 RPL35 PFN1 LGALS7B HAL KRT13 S100A10 TEX9 KRT17 EEF2 RSL1D1 BLMH RPS13 MTDH POF1B KRT5 RPS19 TAGLN2 MAP4 RPL36AL CST6 H1-2 SNRPD2 RACGAP1 RAB1A SRSF3 RPL34 KPLCE RPL29 ZCCHC17 TPM4 LORICRIN FSCN1 GNG12 RPL18A NCCRP1 TAGLN DSC1 SH3BGRL3 HSPA9 SREK1IP1 C1orf35 TGM1 FLNC H4C16 RPL28 GRN PSMB6 RPS4X KRT16 RPL32 TUBB DSP MTPN TRIM28 NUCLEOLIN H1-10 GAPDH RPS7 TALDO1 SERBP1 RPLP2 RAN RPS25 PKM RPL15 SERPINH1 S100A6 HMGA2 CDSN COL1A1 MDH2 MARCKS ALOX12B SRRM1 HMGN2 RPL19 FN1 SDR9C7 JUP S100A11 PTMA GSDMA FLNA RPS3A MYH9 DSC3 NPM1 H1-0 PKP1 SERPINB3 CORO1C SRP72 RPS2 VCL BARD1 RACK1 CCN1 SERPINB12 RPL23 CALML5 KRT6A DSG1 ZG16B PHB2 KRT80 PEA15 RPS14 GGCT PPIB KPRP CASP14 AZGP1 HSPB1 HRNR RPL4 SND1 KRT23 SERF2 RANGAP1 SRRM2 KRT6B HSPA8 ARG1 PGK1 S100A8 TCOF1 TOP1 GGH PML GM2A ENO1 EIF5B ECH1 SP100 IGLL5 SUMO2 FABP5 H1-5 ABCF1 LGALS1 FLG ANXA1 SFPQ AHNAK

Column: 41467_2026_77686_MOESM5_ESM.xlsx-SUMO2_3_pulldown_norm_proteome-Symbol
Genes (207): SUMO2 RPS3A PSMB6 SERPINB3 SON GM2A HSPB1 TGM1 ATP5F1A COL1A2 TGM3 TAGLN PARK7 AHNAK RPL28 RPS18 ABCB6 KRT80 ARG1 RPL32 NPM1 RPL31 H4C2 SNRPD2 MDH2 S100A8 PML KRT17 KRT14 RPS8 FSCN1 LGALS3BP TPM4 C1orf35 H1-10 LGALS1 SFPQ POLR1F HNRNPU ENO1 SERPINH1 RPS19 ECM1 DSP SBSN FLNC FABP5 HMGN2 AZGP1 SH3BGRL3 STMN1 RPL36AL HMGA1 RPL13 S100A6 RPL35A H4C15 MARCKS RPS4X LDHA CPNE3 PTMA ABCF1 HSPA8 LMNA H4C12 RPL24 PRDX2 CORO1C SRRM2 GAPDH RPL15 NUCLEOLIN CSTA KPRP TAGLN2 H1-0 ARGLU1 FLNA RPL29 H4C11 GNG12 RPS25 TALDO1 PAICS GRN PKM RPL23 KRT6A YWHAZ TOP1 ECHS1 RPS28 SREK1 PPARD AK1 KRT78 RANGAP1 H1-5 SP100 RPL18A RPS3 ZCCHC17 DDX21 RACK1 RSL1D1 IDH1 KRT77 TLN1 DCD RBMX ARL6IP4 DSG1 RPL35 RPL4 RPL27A HMGN1 COTL1 RAN ANXA2 S100A10 FN1 SND1 MTPN RPS23 KRT16 HSPA9 EEF2 TTLL12 HNRNPA2B1 RPS14 CCN1 PGK1 CASP14 HSPA5 RPL8 CFL1 SRP72 HSPD1 MTDH SRSF3 S100A11 H4C6 CALR RPS13 VIM RPS7 RACGAP1 MAST2 EIF5B H1-1 RPL34 PSMA7 MYH9 MYL6 WDR1 COL1A1 RPS2 H4C16 FLG2 TCOF1 KPLCE DSC1 H4C5 SUMO3 H4C14 TRIM28 RAB1A SERF2 RRBP1 PFN1 RPS16 PHB2 H4C1 EIF2S2 HRNR ANXA1 VCL GGH PKP1 RPL6 PPIB RPL23A PEA15 H1-4 JUP H4C8 H4C4 RPL19 MAP1B H4C13 SERPINB12 MAP4 CALD1 RPLP2 RP9 H1-2 H4C9 KRT5 H4C3 BLMH SRRM1 GGCT ECH1 TPI1 RPL26 RBM39

Column: 41467_2026_77686_MOESM11_ESM.xlsx-Stressors_data-Symbol
Genes (707): RRM2 GPKOW PI4K2B FAS TRAPPC6B TMEM200A SMARCA2 DDX27 TMEM47 OSBPL6 PBXIP1 ACSS2 LDLR H4C5 H1-10 DUSP3 RPL28 DDX56 CRNKL1 RPL26 DUS3L NADSYN1 CDK1 FLOT2 RPL14 LOC102724560 ATL2 COTL1 MYEF2 NCBP1 KANK2 POSTN BRCC3 NUMA1 MROH1 BAZ1A CCDC86 SLC2A10 NCAPD2 STOM PDCD11 SERBP1 STAT1 RING1 UTP18 ATP6V0D1 NUFIP2 CALCOCO2 LYAR OPTN APPL2 ZNF207 DIRAS1 THOC1 HSD17B4 TNFRSF10D CRIP2 PDE1C PTX3 CAPZA2 RAB3B TAP2 RPL27 MFN1 NOM1 CKB ZGPAT DDX5 TMEM9 RBM14-RBM4 CLIC4 RRP1B GNAI3 HDAC1 NEDD4L GTF3C1 SMARCAD1 APOL2 H4C2 MMP1 TMEM59 ILF3 AGFG1 MRPL2 ERAP2 PI4K2A MYBBP1A NDFIP2 DHX38 VAC14 CDK2 BRD1 GHDC USP39 HDAC2 CALHM5 ARL2 POP1 IRF2BP1 LIG3 ATXN2L SRI NOL9 PLA2G15 XAB2 H4C9 CBL POP4 IK STX8 CGGBP1 GALM PFDN2 TSC22D2 SLC67A1 ZCCHC8 NPTX1 STX4 LGALS8 SERPINB1 RAB30 RRP8 YIPF5 DIMT1 TCF25 MBLAC2 DDX17 H4C4 FDFT1 SRRM1 SELENBP1 FOXP1 GABARAPL2 CIP2A RAB9A FADS2 BMS1 CAPZB WAPL RBM10 LSS PSMA4 NOC3L ATP6V1F SLC44A2 H4C12 TOLLIP KDSR NIPSNAP3A XRN2 MORC2 RNF14 TOE1 VPS41 MFF PRPF3 CHD3 NFIX PSAT1 QNG1 TDRD7 RAVER1 APBB2 CAPN5 ABCC4 DDX39A SMC3 PSMB9 UBAC2 TRIM4 PHLDB2 CHIC2 MYH10 RABGAP1L LAPTM4B OGFOD1 SMURF1 ZWILCH DDX24 EFS ELOA EBNA1BP2 RCC2 DECR2 H4C6 DCBLD2 MXRA7 ATP13A3 RMDN1 SNX3 MPHOSPH10 ALDH3A2 CMSS1 TGFBR2 RRAGC ARL2BP TDP1 CRMP1 SNAP29 CCND1 BRD2 CASP2 SLC27A1 PHIP H4C15 VAMP5 BAZ2A GALNT12 HTATSF1 AK5 UBQLN2 ASMTL MCM3 FZD6 DKC1 MTA1 NOP53 LPP DDX31 DPF3 DNTTIP2 PBK MYLK RPS6 HMGCS1 LRP10 RPL8 LSG1 FADS3 GTF3C5 CTDSPL2 CTHRC1 KHDRBS1 UTP14A CCDC137 PIK3R2 RCOR1 RSL1D1 RBM22 CSTB TAF15 RPL7L1 APCDD1L C5orf15 FUBP1 EML2 NCBP3 ORC3 MOXD1 DNMT1 TRPM4 SURF6 EPB41L3 SLC2A1 DNAJA3 RPL19 ERLIN2 RRM2B C8orf33 SNW1 UBE2D3 H4C8 NAA35 DDX50 ANXA4 NOP16 YIPF1 SSH3 FXR2 PLCB4 PPP3R1 FTSJ3 SYNGR2 ISG15 SRPK2 LANCL1 GAS6 WDR81 SMC4 TYMS ATP8B1 MTA2 KCNMA1 POLD1 TGFBI SMC2 PAK4 VRK1 NMRAL1 IGBP1 RFC3 VIRMA UBL3 TAX1BP1 SERPINB2 DDX10 EED MSH6 TM7SF3 OSMR DDX54 EXOSC10 CTPS2 IRF2BP2 SLC12A7 ITGA3 IL6ST VTI1B H4C1 DYNLRB1 RTF2 VPS39 WASHC3 LAPTM4A MESD PDLIM5 SAFB SLC38A5 RMP64 HNRNPR VPS18 MAP3K4 UBA7 DYNLT1 HGSNAT VAMP3 SLC7A2 PFKM SCAMP1 FDPS LDAF1 TSPYL5 NOP14 CDH13 VPS28 RPL4 NSDHL TSPAN4 MCM7 BASP1 TSPAN14 LIG1 PPM1G EPG5 TPBG SMC1A RNF149 REEP3 MVD IFNGR1 S100A16 NCAPH FGF2 AAAS ITPR2 RPS9 MOSPD2 GNPDA1 SDCBP PLEKHF2 RNF11 ENDOD1 CLN3 PGRMC2 DDR2 KDM2A PAWR CHD8 SMARCD3 TNFRSF10B H6PD STX12 DKK3 ATP2C1 NOP9 ABHD13 DDX47 CD46 NDUFAF4 SPATS2L UEVLD VAMP7 LAMTOR1 ABHD12 C11orf98 MAP1LC3A TAPBP MEPCE NOC2L S100A6 MANBA POLR3A GBE1 RAD23B GALNT10 FUNDC2 VPS13C HINT3 TOM1 RPL36 SUGP2 FAP MCM2 DPF2 ZNF579 ITPR3 RPL3 NOL10 CHD4 RPL7 FAM177A1 GTPBP1 FYCO1 NBR1 SIN3A MRPS31 RBM5 NFIC PRDX3 FHL1 NIFK AKR1B1 FKBP1A YBX1 PPP1R9B RAB22A F2 RPL18A RAB7A RPL18 PWP2 TFIP11 VTN H4C11 HNRNPH1 RPL21 NELFE CAMK2D ARAP1 TPST1 CDC42EP1 MRPL20 RPS2 DNAJC9 LYPLAL1 RRP15 EDIL3 SMC5 CDH11 CHMP4B TPRG1L GARS1 HNRNPA0 ESF1 EPS8 ELAC2 SMARCA5 BYSL CERCAM L3HYPDH UTP25 RRAS TOR4A DDX18 CPPED1 B3GALT6 DDX28 RBM15 MVK SRRT RPS23 H4C13 CDH2 RPL6 RRP12 GSTM3 LRCH1 ORC4 MCMBP APOE AQR COPS4 EIF4B RRS1 SART3 CPNE7 MICAL2 RFC5 HMGB2 CTNNBL1 TBX2 XYLT1 LRWD1 NR3C1 RPS13 ITM2B BRIX1 TGM2 VPS33A HMG20A WBP2 NOP58 SUZ12 TERF2 NAB2 BLVRA CDKN1A DAZAP1 NAA40 RRP1 RPL26L1 PGM5 TIMM29 IRAK4 ANKMY2 STAG1 GNL2 CDK7 MOSPD1 RND3 MEX3A DHX16 SNX11 DSEL PRKCD UBAP2 UBTF YBX3 JMJD6 PRKG1 YAP1 DHCR7 CAPRIN1 SLC15A4 WDR74 BCCIP CPNE1 RPL29 WIPI1 HMGB1 SLC38A2 HNRNPUL1 MYOF STAT2 STEAP3 CALCOCO1 SERPINB9 CBS SNX33 DEK ADNP CSGALNACT2 PUM3 PSPC1 PEA15 NCAPG SIRT1 CYB5B H4C16 UAP1L1 B4GAT1 RNH1 ARMC9 TMEM63A YWHAE PRDX2 SLC52A2 MOV10 TP53I3 IFIT3 PLD3 KRT18 HNRNPU SLFN11 EWSR1 ADARB1 DNAJB2 RAB32 GJA1 SGTB RPL32 DDX21 WDR46 PDK1 DNAJB11 POGZ PPP1R13L SUN2 SF3B1 SMURF2 MTX2 PIP4P1 DPP9 SEC22B NOP2 ACAA2 CYBRD1 FKBP5 H4C14 PTMS RPL31 RPS15 RPL13 TSR1 RAD21 RPL13A CMBL RPL10A PNN USP36 SDAD1 SCAMP3 STX6 PDS5B UHRF1 BAZ1B NAPA CYP2U1 PREP SYAP1 UGCG SLC17A5 SPDL1 ZFR HSPA4L ITM2C SNTB1 VANGL1 PTPRG KRR1 ZNF326 BZW2 DES DDX55 RPF1 SMARCD1 SRPK1 CCN1 HCCS MCM5 OXR1 WNT5A PLSCR3 PPP1R18 DFFA FUS HOXA5 DENND2B NFKBIB ZMIZ1 PXN PES1 BCAT1 RPL7A ARL8B SMARCC1 CHMP6 RBM14 IST1 SENP3 ALCAM NSA2 DDX52 H4C3 THAP11 G6PD NDUFV2 DAGLB TBC1D17 GTPBP4 POLDIP3 UTP3 KRT19 ORC5 SNAP23 BOP1 DHRS1 PDS5A RPL35 VPS29 CD63 S100A11 MCM6 CSNK2B TRIP13 GOLGA7 ALDH1L2 KIAA0319L NEDD4 DHX37 PTGS1 NOP56 RPL23A TMPO KNTC1 NAT10 MAD2L1 DIPK2A KPNA2 ANO10 NOTCH3 SERPINB8 FIS1 CEP41 KLC2 RPL15 IFRD2

Column: 41467_2026_77686_MOESM13_ESM.pdf-0-Unnamed_2
Genes (21): PSMA5 DLD PRDX4 ME2 MMUT DHTKD1 CALR HSPA9 PDHB NUTF2 RAN GRPEL1 DUT ENO1 PDLIM1 ENO2 HSP90B1 ACO2 OAT MRPL44 AHCY

Column: 41467_2026_77686_MOESM13_ESM.pdf-1-Symbol
Genes (9): RPL35A RPS6 RPL35 RPL23A RPS18 RPL24 RPL5 RPL18 RPS8

Column: 41467_2026_77686_MOESM13_ESM.pdf-2-UBAP2L
Genes (20): RPL14 RPL31 NOP58 RPL27 RPS9 ABCD4 RPS2 RPL3 RPL15 RPL8 RPS3A VAMP2 RPF1 DYNLL1 UTP20 RPL7L1 RPS13 NOP56 RPS15 RPL13
